Paper: PMC11608472
Source: Rummagene, which extracts columns of genes from supplementary tables. Genes are given as human symbols even where the study used another organism, and not in the table's order.

Column: 12937_2024_Article_1059.nxml-Table_1-symbol; 12937_2024_1059_MOESM2_ESM.xlsx-Table_S5-Unnamed_16
Genes (13): CDK4, SPON1, APOC3, HORMAD1, IL7R, CYP24A1, BSPH1, PDE4C, GGNBP2, SCGN, TTC34, RREB1, TRMT61A

Column: 12937_2024_1059_MOESM2_ESM.xlsx-Table_S7-Unnamed_1
Genes (175): TRIM27, PHF1, PHLDB1, CDKN2D, IFI30, DSP, CARMIL1, BAK1, CLEC16A, BSPH1, ITPR3, TUBD1, EIF5, LDLR, SLC17A3, MPV17L2, ATP23, CDK5RAP3, MAF, RPS6KB1, TRAPPC4, MAST3, PRXL2B, UGT2B7, PCSK7, SCRN2, CFL1, TNKS2, ARNT, BAG5, RFX5, OR2H2, SPON1, PDE3B, ZPR1, MMEL1, PAFAH1B2, TRMT61A, KBTBD4, VPS45, LRRC37A2, UGT2B11, TTC34, TAPBP, PDE4C, GOLPH3L, CUTA, ABL2, TMED1, JAML, STX4, MINDY1, HOXB2, HSD17B8, BTN3A2, RREB1, STAC3, PPP1R13B, TSPAN31, CKB, SETDB1, COLGALT1, DOCK7, AVIL, TAGLN, SNX11, PANK4, CYP27B1, HINT2, WDR46, TOMM40, SETD1A, LRRC46, CERS2, ARHGEF25, ZFP36L1, IQCN, SEMA6C, TMEM8B, APOA4, GGNBP2, ZNF322, COPZ2, QSOX1, CYP26A1, RNFT1, TREH, KIF5A, PADI1, COA8, ZBTB9, MCL1, TOR3A, ZBTB22, ARL17A, COPB1, SCGN, EXOC6, DAXX, ZNHIT3, TDRD5, ZNF311, TSFM, KIFC1, AGAP2, UGT3A2, TNFRSF14, NPEPPS, RRAS2, PSMD4, TRIM38, MRPL10, KLC1, SPEF2, APOE, KAT8, H2BC18, ZFYVE21, FAM20B, OS9, SKP2, ECM1, IL7R, LYSMD1, CTSK, BTN3A1, SIDT2, NPHS2, C2CD2L, ZSCAN9, ADAMTSL4, CTDSP2, ARL17B, ZSCAN23, APOC3, LMBRD2, TBKBP1, HOXB3, RPS18, BUD13, CTSS, AXDND1, CBX1, APOC1, MARK3, KPNB1, HSD17B14, CYP24A1, CDK4, RBMS2, DTX3, VKORC1, SNX32, SPC24, BTN2A1, EFCAB13, ARHGAP9, SSR1, XRCC3, DDX6, SYNGAP1, HORMAD1, IL12RB1, PRR15L, EEF1AKMT3, UGT2B28, GABBR1, ZKSCAN4, TDRD9, SOAT1, SMARCA4, FBXL19, HMGN4, KANSL1, METTL1

Column: 12937_2024_1059_MOESM2_ESM.xlsx-Table_S7-Unnamed_2
Genes (173): PSMD4, BTN3A2, RPS6KB1, IFI30, ARHGEF25, ZNF311, EFCAB13, ZNF322, UGT3A2, TDRD5, TAPBP, ARNT, AVIL, BUD13, PRXL2B, ZSCAN23, APOC3, TDRD9, HINT2, ADAMTSL4, TSFM, BSPH1, PHF1, CYP27B1, TRIM27, SYNGAP1, TREH, FBXL19, CFL1, LYSMD1, TBKBP1, STAC3, LDLR, ZFYVE21, NPHS2, PPP1R13B, COPZ2, ZSCAN9, KIFC1, RREB1, PAFAH1B2, HOXB3, SOAT1, SSR1, CYP26A1, ARL17A, PHLDB1, PCSK7, KLC1, TMEM8B, SLC17A3, ZPR1, KIF5A, OS9, PADI1, BTN3A1, CDK4, QSOX1, TRAPPC4, CTSK, AGAP2, ZFP36L1, MPV17L2, COLGALT1, OR2H2, HMGN4, RBMS2, MINDY1, UGT2B11, RRAS2, TNFRSF14, VKORC1, CLEC16A, UGT2B7, IL12RB1, METTL1, IL7R, SNX32, KAT8, SETDB1, BTN2A1, SEMA6C, PDE3B, BAK1, COA8, ZBTB22, CERS2, MCL1, ABL2, CDK5RAP3, NPEPPS, APOE, TOR3A, ZKSCAN4, MRPL10, MARK3, HORMAD1, XRCC3, GOLPH3L, MARS1, CTSS, ATP23, TAGLN, C2CD2L, SPEF2, SNX11, TOMM40, EEF1AKMT3, KBTBD4, ARHGAP9, BAG5, RPS18, JAML, TSPAN31, HSD17B14, APOC1, LRRC46, EXOC6, DOCK7, CYP24A1, RNFT1, LMBRD2, CDKN2D, DDX6, COPB1, MMEL1, SCRN2, CARMIL1, SCGN, PDE4C, IQCN, LRRC37A2, WDR46, CTDSP2, APOA4, H2BC18, TUBD1, VPS45, DSP, TMED1, ARL17B, HOXB2, CKB, DAXX, CUTA, SKP2, DTX3, STX4, MAST3, SETD1A, UGT2B28, FAM20B, CBX1, ZBTB9, ECM1, PANK4, TRMT61A, ITPR3, HSD17B8, SPC24, EIF5, KANSL1, MAF, TRIM38, RFX5, GABBR1, AXDND1, SIDT2, PRR15L, TNKS2, KPNB1, TTC34, SMARCA4

Column: 12937_2024_1059_MOESM2_ESM.xlsx-Table_S8-Table_S8_Expression_of_pleiotropic_genes_in_54_tissues
Genes (172): PHLDB1, TDRD9, BSPH1, TSPAN31, TTC34, ARL17A, STX4, PHF1, HOXB2, UGT2B7, SPC24, LDLR, KIFC1, SYNGAP1, CTSK, OR2H2, NPHS2, HSD17B8, CDKN2D, UGT2B11, BUD13, HINT2, VPS45, PRR15L, DOCK7, COA8, ZFYVE21, METTL1, ZFP36L1, CARMIL1, KAT8, PDE3B, MMEL1, TSFM, ATP23, BTN3A2, KPNB1, DSP, TRIM27, BAK1, SNX32, NPEPPS, CYP26A1, CTSS, COLGALT1, IL7R, PAFAH1B2, TNKS2, BAG5, TOR3A, APOA4, BTN2A1, RFX5, WDR46, MINDY1, HSD17B14, SETD1A, CFL1, CYP27B1, SNX11, TRMT61A, LRRC46, DTX3, UGT3A2, GOLPH3L, TBKBP1, RRAS2, IL12RB1, TNFRSF14, ITPR3, ZKSCAN4, CUTA, MRPL10, GABBR1, ECM1, XRCC3, AVIL, RNFT1, APOC1, APOE, SPEF2, DAXX, MARS1, OS9, MPV17L2, TRIM38, CKB, MAF, PRXL2B, TMED1, EXOC6, PDE4C, MCL1, PCSK7, TMEM8B, ARHGAP9, H2BC18, KBTBD4, TRAPPC4, RPS6KB1, LYSMD1, EEF1AKMT3, MARK3, BTN3A1, IFI30, SIDT2, SEMA6C, EIF5, ARL17B, ZPR1, PANK4, ZBTB22, SMARCA4, STAC3, ARHGEF25, TAPBP, MAST3, SOAT1, SCGN, CDK5RAP3, CDK4, TREH, KIF5A, PADI1, CTDSP2, ZNF311, SSR1, PPP1R13B, RBMS2, CERS2, JAML, QSOX1, HMGN4, PSMD4, ZSCAN23, DDX6, ZNF322, UGT2B28, COPB1, ABL2, IQCN, AGAP2, APOC3, SETDB1, LRRC37A2, RPS18, VKORC1, EFCAB13, AXDND1, SKP2, RREB1, ADAMTSL4, KANSL1, TAGLN, TOMM40, TDRD5, SLC17A3, TUBD1, CBX1, KLC1, LMBRD2, HORMAD1, COPZ2, SCRN2, CLEC16A, FAM20B, FBXL19, ARNT, ZSCAN9, C2CD2L, HOXB3, CYP24A1

Column: 12937_2024_1059_MOESM2_ESM.xlsx-Table_S8-Unnamed_1
Genes (171): TNFRSF14, OR2H2, SPC24, KAT8, HORMAD1, TBKBP1, ARL17B, MCL1, CUTA, RREB1, CBX1, COLGALT1, SNX32, PHLDB1, JAML, PRR15L, CTSK, LDLR, ECM1, SCGN, AVIL, TDRD5, CERS2, COPB1, ATP23, OS9, UGT2B7, TTC34, ZBTB22, WDR46, KPNB1, CYP26A1, KIFC1, CLEC16A, BAG5, PRXL2B, VKORC1, ZNF322, DDX6, ITPR3, CYP27B1, FAM20B, APOE, QSOX1, UGT2B28, PPP1R13B, IFI30, RPS18, ZFYVE21, RNFT1, RFX5, CFL1, XRCC3, MMEL1, SLC17A3, LYSMD1, RBMS2, TAPBP, HSD17B14, MAST3, HSD17B8, TOMM40, TUBD1, AGAP2, PDE4C, IL7R, TRIM27, SKP2, SYNGAP1, EXOC6, APOC3, TREH, KIF5A, ADAMTSL4, IL12RB1, NPEPPS, LMBRD2, TSPAN31, SNX11, ZSCAN23, RPS6KB1, HMGN4, ZFP36L1, VPS45, TNKS2, DTX3, PCSK7, BTN2A1, ZSCAN9, TMED1, TSFM, BUD13, APOC1, BSPH1, C2CD2L, METTL1, BAK1, TRIM38, UGT3A2, SPEF2, CKB, IQCN, STX4, ARL17A, TMEM8B, AXDND1, H2BC18, HINT2, HOXB3, TRAPPC4, LRRC46, EFCAB13, GOLPH3L, PHF1, TRMT61A, KLC1, ARNT, ZPR1, MARK3, NPHS2, MINDY1, CDK5RAP3, SMARCA4, PSMD4, UGT2B11, SCRN2, TAGLN, RRAS2, LRRC37A2, COPZ2, KANSL1, MPV17L2, PDE3B, TDRD9, ABL2, TOR3A, SEMA6C, ARHGEF25, MRPL10, CTSS, CARMIL1, BTN3A1, SOAT1, EIF5, ZKSCAN4, PANK4, SETDB1, CYP24A1, DSP, GABBR1, SSR1, HOXB2, DAXX, FBXL19, COA8, BTN3A2, CDKN2D, ARHGAP9, SIDT2, KBTBD4, STAC3, PAFAH1B2, CDK4, ZNF311, EEF1AKMT3, CTDSP2, SETD1A, PADI1, MAF, APOA4, DOCK7

Column: 12937_2024_1059_MOESM2_ESM.xlsx-Table_S9-Table_S9_MAGMA_gene_analysis
Genes (63): WDR46, VKORC1, RRAS2, GOLPH3L, NPHS2, TSFM, PRXL2B, KIF5A, CLEC16A, ARHGEF25, TNFRSF14, APOC3, NPEPPS, AVIL, TOMM40, MPV17L2, SYNGAP1, ZFP36L1, PDE3B, CYP27B1, DTX3, DDX6, CYP24A1, APOC1, TBKBP1, CTDSP2, METTL1, APOE, CFL1, PHF1, HORMAD1, EEF1AKMT3, PADI1, CUTA, RPS6KB1, MMEL1, APOA4, MARK3, KPNB1, RNFT1, RREB1, TRMT61A, DOCK7, FBXL19, SETD1A, SNX32, CTSS, KIFC1, KAT8, KBTBD4, OS9, SETDB1, UGT2B28, CERS2, ARNT, AGAP2, TSPAN31, CDK4, TMEM8B, HINT2, PDE4C, STX4, TUBD1

Column: 12937_2024_1059_MOESM2_ESM.xlsx-Table_S9-Unnamed_9
Genes (64): CUTA, HINT2, CTDSP2, AGAP2, CFL1, HORMAD1, PHF1, CYP27B1, ZNHIT3, DTX3, NPHS2, SNX32, OS9, TOMM40, UGT2B28, KBTBD4, STX4, NPEPPS, ZFP36L1, EEF1AKMT3, PDE3B, CERS2, APOE, GOLPH3L, RRAS2, RNFT1, CYP24A1, PRXL2B, TRMT61A, DOCK7, TSFM, KAT8, RPS6KB1, KPNB1, KIFC1, ARHGEF25, TUBD1, SETD1A, CDK4, CLEC16A, TNFRSF14, TBKBP1, MPV17L2, CTSS, FBXL19, WDR46, APOC1, APOA4, SYNGAP1, TMEM8B, ARNT, DDX6, PADI1, MMEL1, RREB1, KIF5A, APOC3, MARK3, METTL1, VKORC1, AVIL, TSPAN31, PDE4C, SETDB1
